Paper: PMC12642313
Gene lists read by software from the paper's tables and supplementary files (Rummagene). Names were converted to human gene symbols, whatever the organism studied; row order is not kept.

Column: media-3.xlsx-Sheet_1-Table_S2_Differentially_expressed_genes_in_TDP-43_K181E_mutant_organoids
Genes (317): ADCY5, CASC3, TTN, PRDM2, PIGK, FAM120B, SEM1, ARG2, JPT1, PPP1R14B, ITGAV, ZNF546, CNTNAP2, BRINP1, NEGR1, TSHZ3, SLC35F5, ELK3, CAMSAP1, PRPF40B, NGLY1, UBL3, NUFIP2, RIC3, RGS7, GRIK5, ATF7IP2, ABRACL, TUBA1B, H3-3A, RAD21, PLPPR4, MSH6, ERH, NDUFA10, MIER1, LPAR6, SNAP23, TRIQK, CABIN1, DGCR2, HMBOX1, GABBR2, TBC1D9, PXDN, MTMR2, ZNHIT6, TPM3, ZNF790, EVI2B, LRRTM4, PABPC1, DEK, AK3, TPT1, RPS21, DMD, VAMP2, PCBP2, TTYH1, SPOPL, SRP9, XPOT, PPA1, ZNF704, PDE5A, SLC39A10, LYRM4, PPM1A, RPS13, ATP5F1E, TEX9, LBR, KCNIP1, MT-ND4, RPL11, RPLP2, ZNF431, ZC3H13, OSBPL10, NRP2, OCA2, EXOSC8, PTPN13, CFLAR, ZNF81, SLCO3A1, HP1BP3, SRP14, ID4, ENO2, COX20, ITGB1, RNF11, EIF3E, MTR, MINDY2, EEF1A1, ARL3, MBD2, MEF2C, METTL15, EML6, RPL14, SLC38A1, GNB5, VCAN, PAIP1, SCP2, TIMP3, SLC20A2, TMEM132B, CBX3, EPHA7, MAGI3, ZNF420, NEUROD6, PKD1, TENM2, WNK2, RRAGB, RPS29, INTS12, RPS27A, SEC61B, INTS6L, SCFD2, SATB2, PRKD3, GRIK1, MCF2L, ADAR, RHOQ, RPS12, HBP1, ITM2B, GRM3, CDH12, KDM1B, RPL5, CDC37, MYL6, FBXO9, VIM, KLHL42, MT-CO1, RBM17, CCDC126, RNF150, DPY19L2, RPS27L, CACNG4, ARMCX4, DUSP16, IQCJ-SCHIP1, ADGRL1, STMN1, GABRG3, H2AZ1, EEF2, SAMD8, RPN2, NEURL1, CRY1, RPL35A, UBC, PPP1CB, LRRC1, SERF2, SMAD5, DNAJB6, EIF4ENIF1, TBR1, NEXN, MED4, ATP2B2, MT-CO2, SERBP1, RPS16, CDKL1, DCAF16, SAMD12, DGKB, RO60, UQCC5, RPS3, TPGS2, YBX1, RPL22, MRPS6, PLCG1, FGF12, ALG13, TANK, SCG3, PLPPR5, GOLGA8A, SORCS3, TMBIM4, SAMD4B, PPA2, ABI3BP, XPNPEP3, COMMD10, MAP3K20, SEZ6L2, PGM3, ANKRD33B, ZDBF2, HIF3A, STRADB, STXBP4, ATG12, PAQR3, GRIK2, SH3BGRL, COX7C, RPS28, MLLT11, SUMO2, SGIP1, SLC16A9, TOMM20, OTUD4, KIF3B, SIN3B, SMAP2, UNC80, CLIP4, COMMD6, LHFPL4, CCDC92, ZNF571, GSDME, RUSC2, MEIS3, SRGAP2C, TM9SF4, DMXL2, NDUFV3, PMM2, TMOD2, KIRREL3, PTAR1, ELAPOR1, REEP3, PYGO1, KCTD1, GSTA4, RHBDD1, SNRPA1, NELL1, LINGO2, IST1, SGSM1, CD47, MATN2, PCNP, SCN2A, APIP, SYT11, RPS15A, METTL21A, FAM184B, RPL37A, PRRT2, LCORL, NACA, NRXN2, PRKAR2A, CACNA1A, RPS25, MACROH2A2, FAT4, ME3, PAFAH1B3, RUNX2, FXYD6, IGF2R, KLHL20, FAU, RPL39, CSRP2, ADAM23, B3GAT1, TWSG1, TASOR, CD200, FABP7, LYPLAL1, SQSTM1, TUBB2A, ZNF69, RPLP1, RBM41, ARL6IP1, GALNT1, NHLRC2, ANAPC16, PLXDC2, PLEKHA8, ATG2B, PRRC1, VSNL1, EPHA5, POLR2A, LRP1, ATG4B, TBL1X, EP400, MEAF6, RNFT2, UBE2V1, SYNDIG1, LDLRAD4, ARHGAP44, TUBB3

Column: media-6.xlsx-CE_significant-Unnamed_1
Genes (32): ITGA3, ACTL6B, RASGRP2, SCARB1, DRC8, CORO7-PAM16, PFKP, LRP8, PITPNM2, DPP9, GULP1, PRDM2, CBARP, ZNF385C, AUH, ELAPOR2, TSTD1, NYNRIN, INSR, USP3, PMS2, NSMCE4A, INIP, CAMK2B, ZNF33A, SLC24A3, PPM1K, USP16, PLPP4, PAOX, PTPRN2, RECK
